Paper: PMC13767612
Source: Rummagene, which extracts columns of genes from supplementary tables. Genes are given as human symbols even where the study used another organism, and not in the table's order.

Column: jci-136-208317-s166.pdf-1-Unnamed_1
Genes (14): ASXL1, BCOR, DDX41, DNMT3A, EP300, EZH2, RUNX1, SF3B1, SRSF2, STAG2, TP53, U2AF1, WT1, ZRSR2

Column: jci-136-208317-s169.xlsx-Supplementary_Table_10-Supplementary_Table_10_Differentially_expressed_genes_between_AZA_responders_and_non-responders
Genes (19): ALAS2, DYSF, FCGR2C, FGR, FHDC1, GDF15, GJA1, HBA1, HBA2, HBB, HBM, PHOSPHO1, SEC14L4, SLC11A1, SLC25A37, SLC4A1, TLR8, VCAN, YPEL4
